Paper: PMC12263242
Source: Rummagene, which extracts columns of genes from supplementary tables. Genes are given as human symbols even where the study used another organism, and not in the table's order.

Column: crt-2024-836.nxml-Table_2-Unnamed_0
Genes (17): FAT1 NFE2L2 NOTCH1 CDKN1B PDGFRA CCND1 EP300 FGFR1 FBXW7 PIK3CB ARAF CCND2 KDM5A ERBB2 FGFR3 EGFR RB1
